Paper: PMC10336116
Source: Rummagene, which extracts columns of genes from supplementary tables. Genes are given as human symbols even where the study used another organism, and not in the table's order.

Column: 41598_2023_37750_MOESM1_ESM.xlsx-Supplementary_Table_1-Unnamed_1
Caption: generated or analyzed during this study are included in this published article (and its **supplementary information**)  Supplementary Information
Genes (181): ACADVL ACAT2 ACP3 ACTN4 ACTR3 AGA ALAD ALDH2 ALDH3A2 ALDH9A1 ALDOA ANXA1 ANXA3 ANXA5 APOA1 APOD APOE ARG1 ARSA ASAH1 ASPRV1 ATP5F1B ATP6V1A B2M BKGD CALML3 CANX CAPN1 CAPNS2 CAPZB CAT CCS CCT7 CCT8 CD207 CHI3L1 CLIC1 CLN5 CLU CRABP2 CRP CTSB CTSD DBI DCD DDAH1 DDAH2 DDB1 DERA DNASE2 DPP7 EHD1 EIF2S1 EIF6 ENDOU ENO1 ENO2 ESD EVPL EZR FABP5 FASN FBP1 FGA FGG FLG FLG2 FSCN1 FUCA1 GAA GALNS GART GBA1 GGH GLB1 GPI GPLD1 GPT GSS GSTP1 H6PD HARS1 HBB HEXA HEXB HSP90AA1 HSPA1A HSPA8 HSPB1 IDE IDS IL1A IL1RN IL36B IL37 IMPDH2 IQGAP1 IVL JMJD7 KLK13 KPRP KRT1 KRT10 KRT2 KRT9 LCN1 LCN2 LCP1 LGALS3 LGALS7 LMNA LTF LYPLA1 MAN2B2 ME1 MEMO1 MYCBP2 MYH14 MYH9 NAGA NAXE NEU2 NQO2 NUDT16 P4HB PARK7 PCBD2 PDIA3 PIGR PITHD1 PLA2G4D PLBD2 PLD3 PLS3 PNP PPIA PPIB PPL PRCP PRDX1 PRDX6 PREP PSAP PSAPL1 PSMD10 PSME1 PSME2 RAB7A RHOA RO60 RPLP2 S100A11 S100A16 S100A8 S100A9 SCPEP1 SELENBP1 SERPINA12 SERPINB12 SERPINB3 SERPINB5 SERPINB6 SERPINB8 SET SFN SGSH SOD1 SPTAN1 STS TATDN1 TF TGM1 TGM3 TUFT1 USP7 VCP VDAC1 VDAC2 VPS18 YWHAG YWHAZ

Column: 41598_2023_37750_MOESM1_ESM.xlsx-Supplementary_Table_2-Unnamed_1
Caption: generated or analyzed during this study are included in this published article (and its **supplementary information**)  Supplementary Information
Genes (95): A2ML1 ACAT2 ACTG1 ACTN4 ACTR3 ALB ALDOA APOD ARG1 ATP5F1B AZGP1 BKGD BLMH CALML3 CALML5 CAPNS2 CAT CHI3L1 CRABP2 CREG1 CTSD DBI DNASE2 DSC1 DSC3 DSG1 ENO1 FLG2 GAA GBA1 GGH GLB1 GMPR2 GOT1 GPLD1 GSTP1 HEXB HSPA1A HSPA5 HSPB1 IDE IDS IL1RN IL36G IMPDH2 KLK9 KRT1 KRT10 KRT2 KRT5 KRTDAP LAMP1 LCP1 LGALS3 LGALS7 LMNA LYPLA1 ME1 MEMO1 MYH9 NAXE P4HB PARK7 PDIA3 PGK1 PIGR PIP PITHD1 PKM PLS3 POF1B PPIA PPL PRCP PRDX1 PSAP RNASE7 S100A11 S100A16 S100A8 S100A9 SCPEP1 SERPINA12 SERPINB12 SERPINB3 SERPINB5 SERPINB7 SERPINB8 SFN SOD1 TGM3 TPI1 TUFT1 VCP YWHAZ

Column: 41598_2023_37750_MOESM1_ESM.xlsx-Supplementary_Table_3-Unnamed_1
Caption: generated or analyzed during this study are included in this published article (and its **supplementary information**)  Supplementary Information
Genes (72): ACTN4 AHCY ALDH9A1 ALDOA APOD APOE ARG1 ASAH1 CALML3 CAPNS2 CAT CDSN CHI3L1 CREG1 CTSB CTSD DCD DDAH2 DNASE2 DSC1 DSG1 EEF2 ENO1 FABP5 FLG2 GAA GGH GPLD1 GSTP1 HAL HARS1 HEXB HSPB1 IDE IL1RN IL36G IL37 KPRP KRT1 KRT10 KRT14 KRT5 KRT77 KRT9 LCP1 LGALS7 ME1 MYCBP2 MYH14 MYH9 PARK7 PIP PITHD1 PPIA PRCP PRDX1 PSMB5 S100A11 S100A16 S100A7 S100A8 SCGB1D2 SCPEP1 SERPINA12 SERPINB2 SERPINB3 SERPINB8 SFN SOD1 TGM3 TPI1 TPM3

Column: 41598_2023_37750_MOESM1_ESM.xlsx-Supplementary_Table_4-Unnamed_1
Caption: generated or analyzed during this study are included in this published article (and its **supplementary information**)  Supplementary Information
Genes (196): A2M ACOX1 ACTG1 ACTN4 ACTR2 ACTR3 AGA ALDH2 ALDH9A1 ALDOA ALOXE3 ANXA5 APOA1 APOE ARG1 ARPC2 ASAH1 ASPRV1 ATP5F1B ATP6V0A1 ATP6V1A AZGP1 BKGD BLMH C3 CA6 CALML3 CAPZA1 CAPZB CAT CCS CCT8 CD207 CDC42 CFL1 CHI3L1 CHP1 CLIC1 CLTC CPM CRABP2 CREG1 CST6 CTBS CTNNA1 CTSA CTSH CTSV CUTA DBI DCD DDAH2 DLST DNASE2 DPP7 DSC1 DSC3 DSG1 DTD1 ECM1 EIF4A1 ENO1 FABP5 FGA FGB FGG FLG2 FN1 FSCN1 FUCA1 GART GDPD3 GGCT GGH GLB1 GLO1 GLOD4 GLRX GLUL GMPR2 GNPDA2 GNS GPI GPLD1 GPT GSS GSTO1 GSTP1 H2BC13 HEXA HEXB HSP90AA1 HSPA1A HSPA2 HSPA8 HSPB1 IDE IDH2 IDS IL36B IL36G IMPDH2 IQGAP1 IVL JMJD7 KLK13 KLK8 KPRP KRT15 KRT17 KRT2 KRT71 KRT9 KRTDAP LCN1 LCN2 LCP1 LDHA LGALS7 LGALSL LMNA LTF LYPLA1 MANF MDH1 ME1 MEMO1 NAAA NAGK NCSTN NEU2 NQO2 NUDT5 P4HB PARK7 PDIA3 PEPD PGAM1 PGK1 PIGR PIP PITHD1 PLBD2 PLS3 PPIA PPIB PPL PPP2R1A PRCP PRDX6 PREP PSAP PSMD10 PSME1 PYCARD RHOA RNH1 S100A11 S100A16 S100A2 S100A7 S100A8 S100A9 SELENBP1 SERPINA1 SERPINA12 SERPINB2 SERPINB3 SERPINB4 SERPINB5 SERPINB8 SFN SGSH SLURP1 SOD1 SPTAN1 TAGLN2 TALDO1 TATDN1 TF TGM3 TPI1 TPM3 TUBB4B TUFT1 TXN TXNL4A UROD USP15 VAT1 VCL VCP WBP2 WFDC12 YWHAE YWHAZ

Column: 41598_2023_37750_MOESM1_ESM.xlsx-Supplementary_Table_5-Unnamed_1
Caption: generated or analyzed during this study are included in this published article (and its **supplementary information**)  Supplementary Information
Genes (38): ACTG1 ACTN4 ALB APOA1 APOD ARG1 ASPRV1 DCD DSC1 EEF2 ENO1 FABP5 FLG FLG2 GPT GSTP1 HSPA1A HSPB1 IL1RN KRT6B KRT77 KRT86 KRT9 LGALS7 LYPLA1 P4HB PDIA3 PGK1 PIP PPIA PRDX6 RAB14 S100A11 S100A7 S100A8 S100A9 SERPINB3 VCP

Column: 41598_2023_37750_MOESM1_ESM.xlsx-Supplementary_Table_6-Unnamed_1
Caption: generated or analyzed during this study are included in this published article (and its **supplementary information**)  Supplementary Information
Genes (65): ACTN4 ALDH9A1 ANXA2 ARG1 ASAH1 ASPRV1 AZGP1 BKGD CALML3 CAPNS2 CAT CDSN CHI3L1 CRABP2 CST6 CTSD DDAH2 DNASE2 DPP7 DSC1 DSC3 DSG1 ENO1 FABP5 FLG FLG2 GLRX GSTP1 HAL HEXB HSPA2 HSPB1 IDE IDS IL1RN IVL KLK7 KPRP KRT1 KRT10 KRT2 KRT9 LGALS7 LMNA MYH14 PITHD1 PLS3 PPIA PRDX1 PSAPL1 RPS27A S100A16 S100A8 S100A9 SCPEP1 SERPINA12 SERPINB3 SERPINB5 SERPINB7 SERPINB8 SFN SOD1 TGM3 TPI1 VAT1
